Paper: PMC3582579
Gene lists read by software from the paper's tables and supplementary files (Rummagene). Names were converted to human gene symbols, whatever the organism studied; row order is not kept.

Column: 1755-8794-5-64-S1.doc-0-Supplemental_Table_1_Primers_of_97_single-nucleotide_polymorphisms_SNPs_in_multiplex_PCR_1
Caption: published GWASs and by searching the dbSNP database of NCBI (references in Additional file **1**)  Additional file 1: Table S1Primers of 97 single-nucleotide polymorphisms (SNPs) in multiplex PCR  Click here for file
Genes (38): ABCC1, ADAM19, ADAM33, ADCY2, ADGRG6, AGER, BCL2, CDC6, CHRNA3, CRP, CSF2, DAAM2, DCN, EPHX1, FAM13A, GSTP1, HHIP, HTR4, IL13, IL6, MMP12, MMP14, NT5DC1, PDE4D, PID1, PPT2, PTCH1, SERPINA1, SERPINA2, SERPINA3, SFTPB, SFXN1, SLC11A1, SOD3, TERT, THSD4, TNS1, TP53

Column: 1755-8794-5-64.pdf-1-Gene
Genes (19): ADAM33, ADCY2, AGER, BCL2, CDC6, CRP, CSF2, EPHX1, HHIP, HTR4, PDE4D, PID1, SERPINA1, SERPINA2, SERPINA3, SFTPB, SFXN1, SLC11A1, THSD4

Column: 1755-8794-5-64.pdf-1-Gene_1
Genes (19): ABCC1, ADAM19, ADAM33, ADGRG6, CDC6, CHRNA3, DAAM2, DCN, IL13, IL6, MMP12, MMP14, NT5DC1, PPT2, PTCH1, SERPINA2, SOD3, TERT, TNS1

Column: 1755-8794-5-64.nxml--Gene
Caption: identify loci associated with COPD among 97 single-nucleotide polymorphisms (SNPs) of 46 genes (Table **1**)  Gene location and alleles of 97 single-nucleotide polymorphisms (SNPs)SERPINA2TERTIL-13PTCH1ABCC1TGF-β1ADAM19ADAM33IL-8SOD3TNS1MMP14MMP12NT5DC1PPT2CHRNA3DCNsPLA2sCDC6DAAM2GPR126GRP126ARDB2IL-6IL-8RBFAM13A
Genes (22): ADAM33, ADCY2, AGER, BCL2, CDC6, CRP, CSF2, EPHX1, FAM13A, GSTP1, HHIP, HTR4, PDE4D, PID1, SERPINA1, SERPINA2, SERPINA3, SFTPB, SFXN1, SLC11A1, THSD4, TP53

Column: 1755-8794-5-64.nxml--Gene_1
Genes (20): ABCC1, ADAM19, ADAM33, ADGRG6, CDC6, CHRNA3, DAAM2, DCN, FAM13A, IL13, IL6, MMP12, MMP14, NT5DC1, PPT2, PTCH1, SERPINA2, SOD3, TERT, TNS1
